Paper: PMC4023182
Gene lists read by software from the paper's tables and supplementary files (Rummagene). Names were converted to human gene symbols, whatever the organism studied; row order is not kept.

Column: 1868-7083-6-8-S2.docx-0-Gene; 1868-7083-6-8-S1.docx-0-Gene_1
Caption: are also obtained and included in Additional file 1: Table S1 and Additional file **2**  Additional file 2: Table S2Information on the candidate CpG sites in the Th2 pathway. Mean and SD are calculated in beta values and for ages 10 and 18 years. Figure S1. The mean and SD of CpG sites in genes IL4, IL4R, IL13, and STAT6 (data are in Additional file 2: Table S2.). Figure S2. The mean and SD of CpG sites in the GATA3 gene (data are in Additional file 2: Table S2)  Click here for file
Genes (5): GATA3 IL13 IL4 IL4R STAT6
